Paper: PMC11186873
Source: Rummagene, which extracts columns of genes from supplementary tables. Genes are given as human symbols even where the study used another organism, and not in the table's order.

Column: 439_2024_2679_MOESM3_ESM.xlsx-S2_DMRs-overlapping_genes
Genes (75): BCHE CAB39L CALD1 CCDC102A CCDC80 CDH22 CMYA5 CRIP2 CRYL1 CTNND2 DHX32 DPF1 DPPA4 ELANE ELN FDFT1 FOXL1 FRMD4A GABRG1 GCNT2 GRID1 HAPLN1 HOXA2 HOXC4 IGF1R IGF2BP1 IGF2BP2 LAMB2 LDLRAD4 LTBP3 LY6G5C LYRM4 LZTS3 MACF1 MCF2L MCMBP MMP21 MYO1G NHSL1 NLGN2 NLRP1 NOX5 NPR2 PDE4D PKNOX2 PLEKHH3 PLOD2 PMAIP1 PON1 PTPRN2 RABGAP1L RAP1GAP RFTN2 SACK1H SAMD11 SEMA6C SIPA1L1 SLC1A4 SLC39A14 SLC9C1 SLITRK5 SNRPN SOSTDC1 SYTL1 TCF4 TEX14 TNFRSF19 TNPO2 TSBP1 UGT3A1 USP44 WT1 ZFYVE28 ZNF521 ZNF536

Column: 439_2024_2679_MOESM3_ESM.xlsx-S3_combined_signature_probes-UCSC_Gene_name_s
Genes (101): ABHD16A ADIPOR2 APBA1 ASXL2 ATP8A2 BICRA BIRC2 BPNT2 BTBD3 C11orf97 C17orf75 CCDC85B CCDC85C CELF1 CFDP1 COL4A2 COQ2 CREG1 DCBLD2 DGKI DNAJC16 DNAL4 DNMBP DPH7 DPY19L1 EEA1 EIF3J EXT1 FAM20B FBXO33 FN3KRP FOXL1 GATAD2A GNA14 HOMEZ HOXC4 IFT172 KLHL42 KLHL8 LIN54 LPCAT3 LRATD2 LRCH3 LYSMD4 MAP1A MAT2B MED21 MFSD11 MROH6 MTAP MYEF2 NAA35 NABP2 NBEAL1 NLGN1 NUP160 NXT1 PAFAH1B1 PATL1 PCDH20 PCGF1 PDZRN4 PKD2L2 PLEKHG1 PLPP3 PPARGC1A PPIC PPP2R1A PSMD3 PTP4A1 PTPN9 PTTG1 RAB10 RABIF REST RFTN2 RHEB SCAND3 SDR39U1 SLC66A3 SNX13 SPCS3 SPICE1 SRSF8 STK35 TASOR2 TBC1D16 TEAD3 TEX2 TGFBI TJP2 TRIP10 TTBK2 TTL UGP2 USP44 XPOT ZBED8L ZNF521 ZNF608 ZNF784

Column: 439_2024_2679_MOESM3_ESM.xlsx-S4-overlapping_genes
Genes (113): ADGRL2 ANKRD33 APOB ASPNAT BCHE BMP4 BNIP3 BTBD3 C10orf67 C1orf35 CAB39L CALD1 CCDC60 CCDC80 CCNT1 CDH22 CDX1 CELF1 CHST2 CMYA5 CRIP2 CTNND2 CUX1 DNAH1 DOK6 DPF1 DPH7 DPPA4 EIF2AK3 EIF2D EYA1 F3 FANCG FDFT1 FILIP1 FOXH1 FOXL1 GABRG1 GCNT2 GTPBP10 GULP1 H1-1 HAPLN1 HOXA2 HOXC4 IGF1R IGF2BP1 IL17D ITGB7 KIF12 KIT LAMB2 LGALS3BP LTBP3 LZTS3 MACF1 MAST4 MCMBP NHSL1 NLGN2 NPR2 PABPC3 PDE10A PDE4D PGAP1 PHLDB2 PKNOX2 PLEKHH3 PLOD2 POU5F1 PPM1L PRDM2 PRMT2 PRSS36 PSMB8 PTGR3 RAD52 RAP1GAP RASGEF1A RBM24 RFTN2 RYR1 SAMD11 SH3BP2 SH3PXD2A SLC17A8 SLC38A4 SLC45A4 SLC52A3 SLITRK5 SMTNL2 SOSTDC1 SPICE1 SPIDR SPON1 SYTL1 TCF4 TEX14 TMEM100 TMEM192 TNFRSF19 TNPO2 TRAF3IP2 TSKS TTC24 UGT3A1 USP18 USP44 USP48 VAV2 WTIP ZFYVE28 ZNF366
